Source: Rummagene, which extracts columns of genes from supplementary tables. Genes are given as human symbols even where the study used another organism, and not in the table's order.

Genes (10): BHLHE40, CRY2, NPAS2, CRY1, PER2, PER1, BHLHE41, PER3, BMAL1, CLOCK
Column: oncotarget-07-70290.nxml--Gene
Caption: RORα, NPAS2 and REV-ERBα were designed using Oligo7.0 software, and are listed in Table **4**  Primer sequences for clock genes used for quantitative real-time PCRPER1PER2PER3CLOCKBMAL1DEC1DEC2CRY1CRY2CKIεTIMNPAS2RORαREV-ERBαβ-actin

Paper: PMC5342553
